Paper: PMC4126719
Source: Rummagene, which extracts columns of genes from supplementary tables. Genes are given as human symbols even where the study used another organism, and not in the table's order.

Column: pone.0104092.s006.docx-0-Gene
Caption: software Version 2.49 from Roche Applied Science. Sequences of primer sets were listed in **Table S1**  Primers used for quantitative real-time PCR.(DOCX)  Click here for additional data file
Genes (13): GAD1 SLC32A1 CALB2 FOXG1 SST ASCL1 DLX2 NPY SLC6A1 NKX2-1 OLIG2 NR2F2 LHX6
